Paper: PMC12692623
Gene lists read by software from the paper's tables and supplementary files (Rummagene). Names were converted to human gene symbols, whatever the organism studied; row order is not kept.

Column: ijms-26-11390.nxml-Table_4-Receptor
Genes (5): BTK CDK12 CDK7 EGFR KDR
